Source: Rummagene, which extracts columns of genes from supplementary tables. Genes are given as human symbols even where the study used another organism, and not in the table's order.

Genes (8): SP1, MAZ, JUN, SP4, MAF, SP3, MZF1, GTF3A
Column: v1.xml-Table_1-AVP_promoter

Genes (6): STAT3, PPARA, PPARG, ELF1, VDR, FOXO1
Column: v1.xml-Table_1-Oxt_promoter

Paper: PMC3262921
